Paper: PMC12485370
Source: Rummagene, which extracts columns of genes from supplementary tables. Genes are given as human symbols even where the study used another organism, and not in the table's order.

Column: cir-24-1163_table_s4_suppst4.xlsx-Sheet1-gene
Genes (55): FAS, TNFRSF14, PCBP1, ID3, PRDM1, BTG1, BCL7A, CARD11, TMSB4X, IKZF3, PTPRD, DUSP2, SOCS1, MEF2B, BCL6, ACTB, EP300, B2M, MYD88, BCL10, MPEG1, SPEN, ZNF608, IRF8, CD79B, CD70, PIM1, PIM2, GRHPR, GNA13, H1-4, ITPKB, PRKDC, IGLL5, TBL1XR1, ETV6, NFKBIA, KLHL6, H2BC12, SGK1, SETD1B, BCL2, KMT2D, EBF1, DDX3X, H1-2, RFX7, EZH2, TP53, H1-5, ARID5B, PCLO, TNFAIP3, BTG2, CREBBP
